Paper: PMC7674452 (part 1 of 2)
Gene lists read by software from the paper's tables and supplementary files (Rummagene). Names were converted to human gene symbols, whatever the organism studied; row order is not kept.

Column: 41598_2020_76891_MOESM1_ESM.xlsx-Diff_Exp_Genes-Unnamed_2
Caption: patients compared with control subjects30. From the list of differentially expressed genes (data Supplement **1**)  Supplementary Information
Genes (733): AASDHPPT, ACLY, ACOT7, ACP2, ACTR10, ACTR2, ACTR3B, ACVR1B, ADAM22, ADAM23, ADD2, ADGRB2, ADGRB3, ADGRL2, ADH5, ADISSP, AFDN, AFG3L2, AGK, AGPAT4, AGPS, AIMP2, AJAP1, AK5, AKAP12, AKAP6, ALAS1, ALDH1A1, AMPH, ANK2, AP2A2, AP3M2, APC, APLP2, APOO, ARF3, ARF4, ARF5, ARFGEF1, ARHGAP24, ARHGDIG, ARHGEF9, ARIH1, ARL1, ARL3, ARL8B, ARPC5L, ARPP19, ARRB1, ASAH1, ASH2L, ASS1, ASTN1, ATG12, ATMIN, ATOX1, ATP1A1, ATP1B1, ATP2A2, ATP2B2, ATP5F1A, ATP5F1B, ATP5MC3, ATP5MG, ATP5MJ, ATP5MK, ATP6AP2, ATP6V0A1, ATP6V0D1, ATP6V0E2, ATP6V1A, ATP6V1B2, ATP6V1C1, ATP6V1D, ATP6V1E1, ATP6V1F, ATP6V1G1, ATP6V1G2, ATP6V1H, ATP8A2, ATXN10, ATXN3, ATXN7L3B, B3GALNT1, B3GNT2, B4GALT5, B4GALT6, B4GAT1, BASP1, BCAS2, BCAT1, BECN1, BEX1, BEX2, BEX3, BLCAP, BLVRA, BPNT2, BRF2, BRINP1, BTBD10, BTBD8, BZW2, C1orf216, C5orf22, CADPS, CADPS2, CAMK2B, CAMK2G, CAMLG, CAP2, CCDC181, CCDC6, CCDC85B, CCDC92, CCN1, CCNH, CD200, CD55, CDC27, CDC42, CDC42SE2, CDC50A, CDH10, CDH8, CDK14, CDK5R1, CDS2, CEP15, CERK, CERS6, CERT1, CFL2, CHCHD2, CHGA, CHGB, CHL1, CHMP1B, CHN1, CHRNB3, CIAPIN1, CIRBP, CKAP4, CLCN6, CLPTM1, CLTC, CNPY2, CNR1, CNTNAP1, CNTNAP4, COPS4, COPS8, COX7A2L, CRBN, CRMP1, CRYZL1, CSNK1D, CSPG5, CTNNA2, CYFIP2, CYRIA, DCAF6, DCLK1, DCPH1, DCTN3, DCUN1D5, DDA1, DDHD2, DDX1, DDX24, DDX25, DDX42, DEAF1, DENR, DGKB, DHDDS, DIRAS2, DKK3, DLD, DLG2, DMXL2, DNAJA2, DNAJB9, DNAJC10, DNM1, DNM1L, DNM3, DOP1A, DRG1, DSTN, DYNC1I1, DYNC1LI1, DYNLL2, DYNLT3, DZIP3, EAF1, EFR3A, EHBP1, EIF1AX, EIF2S1, EIF2S3, EIF4E, EIF4G3, ELP3, EMC1, ENO2, ENSA, EOLA2, EPB41L1, ERC2, EXTL2, FABP7, FAM204A, FAM20B, FAM216A, FAM32A, FAM3C, FASTKD3, FBXO21, FBXO9, FERRY3, FGF13, FIBP, FKBP1B, FRRS1L, FRY, FUCA1, G3BP2, GABARAPL1, GABBR2, GABRB1, GALNT11, GAP43, GAPDH, GBE1, GCC2, GDAP1, GFM1, GHITM, GLDN, GLOD4, GLRB, GLRX2, GLS, GNB1, GNB5, GNG3, GOLT1B, GOT1, GPD1L, GPI, GPRASP1, GRIA3, GRM5, GRSF1, GSK3B, GSPT2, GSS, GSTA4, GSTM3, GSTO1, GUCY1B1, GUF1, GYG1, HARS1, HBS1L, HDGFL3, HECW2, HINT1, HK1, HLF, HMCES, HMGB3, HMGCR, HMGCS1, HNRNPA0, HNRNPD, HPRT1, HS2ST1, HSPA12A, HSPA9, HTR2A, IARS1, ICMT, IDH3A, IDH3B, IDI1, IDS, IFT54, IFTAP, ILF3, IMMT, IMPA1, IMPACT, INA, INPP4A, IQSEC1, IRGQ, ISCA1, ISCU, ITFG1, ITPR1, KANK4, KATNB1, KCND3, KIAA0513, KIF3C, KIF5A, KIFAP3, KLC2, KRABD5, KRAS, L1CAM, LAPTM4B, LBH, LCMT1, LIMK2, LIN7B, LMO3, LRFN5, LRPPRC, LRRC49, LRRN3, LRRTM2, LSM12, LYRM7, MAGED1, MAGEE1, MAN1C1, MAP1B, MAP3K9, MAPK1, MAPK10, MAPK8, MAPK8IP3, MARK1, MCAT, MCF2, MDH1, MDH2, MEAF6, MED7, MFN2, MFSD6, MICOS10, MINDY3, MKKS, MKRN1, MLLT11, MMD, MOAP1, MOB4, MPPED2, MRPL1, MRPL15, MRPL32, MRPS25, MSANTD3, MTCH2, MTMR4, MTX2, MYCBP2, MYH10, MYL6B, MYRIP, MYT1L, NAP1L2, NAP1L3, NBEA, NCALD, NDFIP1, NDN, NDRG3, NDRG4, NDUFA2, NDUFA5, NDUFA6, NDUFA9, NDUFAF4, NDUFAF5, NDUFB2, NDUFB6, NDUFB8, NDUFB9, NDUFS1, NDUFV2, NECAP1, NEDD8, NEFL, NEFM, NELL2, NETO2, NHP2, NIPAL3, NIT2, NLK, NME1, NME5, NNT, NOLC1, NPTN, NR4A2, NREP, NRIP3, NRN1, NRXN1, NSF, NSG1, NSG2, NTPCR, NTRK2, NUP50, OAT, OAZ2, OCIAD1, OCRL, OLFM1, OPA1, OPN3, OPTN, OSBP, OSBPL10, OXCT1, PAFAH1B1, PAIP1, PAK3, PAM, PARL, PARP2, PBLD, PBX1, PCDH10, PCDH8, PCLO, PCMT1, PCYOX1L, PDE4D, PDE8B, PDXK, PEG10, PEG3, PEX11B, PEX19, PEX26, PEX7, PFDN4, PFKM, PFKP, PFN2, PGAP4, PGK1, PGM2L1, PHF24, PHLPP2, PI4K2A, PI4KA, PID1, PIK3R3, PIN1, PINK1, PIP5K1B, PITPNA, PITPNB, PJA1, PJA2, PKNOX2, PLAAT1, PLCB1, PLCH1, PLD3, PLEKHA5, PLPPR4, PNMA2, PNMA8A, POLR2K, POLR3C, POP4, PPFIA2, PPIA, PPIP5K2, PPME1, PPP1R2, PPP1R7, PPP2CA, PPP2R2B, PPP2R2C, PPP2R5C, PPP2R5E, PPP3CB, PREPL, PRKACB, PRKAR1A, PRKAR2B, PRKCB, PRPS1, PSMB4, PSMB7, PSMC1, PSMC2, PSMD1, PSMD12, PSMD14, PSMD2, PSMD4, PTDSS1, PTN, PTP4A1, PTPRG, PTPRN2, PTS, PWP1, PYROXD1, R3HDM1, RAB11A, RAB14, RAB15, RAB18, RAB1A, RAB2A, RAB3A, RAB3GAP1, RAB6B, RABGAP1L, RABL3, RALYL, RAN, RANBP9, RAP1GAP, RAP2A, RAPH1, RB1CC1, RBFOX2, RBM3, RC3H2, RCAN2, RCN2, REEP1, REEP5, RET, RETREG2, RETREG3, RFK, RGS4, RGS7, RIMS3, RMP64, RNF10, RNF14, RNF170, RNMT, RPH3A, RTCA, RTF1, RTN1, RTN2, RTN3, RUNDC3A, RUNDC3B, SAE1, SAMD12, SAMM50, SAP18, SCAMP1, SCAMP5, SCG2, SCG5, SCN3A, SCN3B, SCRN1, SDC2, SEC61A2, SEH1L, SEPTIN6, SEPTIN7, SERINC3, SFXN1, SH3GL2, SH3GLB2, SHANK2, SHOC2, SIPA1L1, SKIC3, SKIC8, SLC12A5, SLC18A2, SLC1A1, SLC1A2, SLC25A12, SLC25A22, SLC25A3, SLC25A32, SLC25A36, SLC25A4, SLC25A44, SLC25A6, SLC30A9, SLC35E3, SLC35F1, SLC39A9, SLC7A8, SLC9A6, SLIT1, SMIM14, SMS, SMYD2, SNAP25, SNAP91, SNAPC5, SNCA, SNRK, SNRNP25, SNX10, SPATA2L, SPIN1, SPOCK2, SRD5A1, SRP19, SRPK2, SRPRB, SRSF3, SSR3, ST3GAL5, ST6GALNAC5, STAU2, STMN2, STOML1, STRN, STS, STX18, STXBP1, SUB1, SUCLA2, SULT4A1, SV2A, SV2C, SYNCRIP, SYNGR1, SYNGR3, SYNJ1, SYT1, TAGLN3, TASP1, TBC1D30, TBC1D9, TBCC, TBCE, TCAF1, TCEAL2, TERF2IP, THY1, TIMM10, TIMM17A, TIMM8B, TIPRL, TLK1, TMCO1, TMEM14A, TMEM14B, TMEM151B, TMEM185B, TMEM255A, TMEM35A, TMEM97, TMX4, TOMM20, TOMM22, TOMM70, TOR1A, TOX4, TPBG, TPD52, TPGS2, TPI1, TPM3, TRAPPC13, TRAPPC2L, TRAPPC6B, TRIM36, TRIM37, TRPM2, TSLIG1, TSN, TSPAN13, TSPYL1, TSPYL5, TTC19, TUB, TUBA1B, TUBA1C, TUBA4A, TUBB, TUBB2A, TUBB3, TUBB4B, TUSC2, TXNDC9, TXNL1, UBE2B, UBE2N, UBE2V2, UCHL1, UCHL5, UHMK1, UMPS, UNC13C, UQCR10, UQCRB, UQCRC2, USP14, USP33, UTP11, VAMP4, VAPB, VAV3, VCAM1, VDAC3, VSNL1, VWA5A, WDR37, WDR47, WDR7, WDR77, WNK3, XIAP, YPEL5, YWHAB, YWHAH, YWHAZ, ZMYM4, ZNF226, ZNF365, ZW10, ZWINT

Column: 41598_2020_76891_MOESM1_ESM.xlsx-Diff_Exp_Astro_Genes-Unnamed_2
Caption: patients compared with control subjects30. From the list of differentially expressed genes (data Supplement **1**)  Supplementary Information
Genes (568): AASDHPPT, ACLY, ACOT7, ACP2, ACTR10, ACTR2, ACVR1B, ADAM23, ADD2, ADGRB2, ADGRL2, ADH5, ADISSP, AFDN, AFG3L2, AGPAT4, AGPS, AIMP2, AK5, AKAP12, ALAS1, AMPH, ANK2, AP2A2, APC, APLP2, APOO, ARF3, ARF4, ARF5, ARFGEF1, ARHGAP24, ARIH1, ARL1, ARL3, ARL8B, ARPC5L, ARPP19, ASAH1, ASS1, ATG12, ATMIN, ATOX1, ATP1A1, ATP1B1, ATP2A2, ATP5F1A, ATP5MG, ATP5MJ, ATP5MK, ATP6AP2, ATP6V0D1, ATP6V0E2, ATP6V1A, ATP6V1B2, ATP6V1C1, ATP6V1D, ATP6V1E1, ATP6V1F, ATP6V1G1, ATP6V1H, ATXN10, ATXN7L3B, B3GALNT1, B3GNT2, B4GALT5, B4GALT6, B4GAT1, BASP1, BCAS2, BCAT1, BECN1, BEX1, BEX2, BEX3, BLCAP, BLVRA, BPNT2, BRINP1, BZW2, C1orf216, C5orf22, CADPS, CAMLG, CAP2, CCDC6, CCDC85B, CCDC92, CCN1, CCNH, CD200, CD55, CDC27, CDC42, CDC42SE2, CDC50A, CDH10, CDH8, CDK14, CDK5R1, CEP15, CERK, CERS6, CERT1, CFL2, CHCHD2, CHL1, CHMP1B, CHN1, CIAPIN1, CIRBP, CKAP4, CLPTM1, CLTC, CNPY2, CNR1, CNTNAP1, COPS4, COPS8, COX7A2L, CRBN, CRMP1, CRYZL1, CSNK1D, CSPG5, CYFIP2, CYRIA, DCAF6, DCLK1, DCPH1, DCTN3, DCUN1D5, DDA1, DDHD2, DDX1, DDX24, DDX42, DENR, DKK3, DLD, DMXL2, DNAJA2, DNAJB9, DNAJC10, DNM1, DNM1L, DNM3, DRG1, DSTN, DYNC1I1, DYNLL2, DYNLT3, DZIP3, EFR3A, EHBP1, EIF1AX, EIF2S1, EIF2S3, EIF4E, EIF4G3, ELP3, EMC1, ENO2, ENSA, EOLA2, EPB41L1, EXTL2, FABP7, FAM20B, FAM216A, FAM32A, FAM3C, FASTKD3, FBXO21, FBXO9, FERRY3, FGF13, FIBP, FKBP1B, FRRS1L, FRY, FUCA1, G3BP2, GABARAPL1, GABBR2, GABRB1, GALNT11, GAP43, GAPDH, GARS1, GBE1, GDAP1, GFM1, GHITM, GLRB, GLRX2, GLS, GNB1, GNB5, GOLT1B, GOT1, GPD1L, GPI, GRIA3, GRSF1, GSK3B, GSPT2, GSS, GSTA4, GSTM3, GSTO1, GUCY1B1, GUF1, GYG1, HARS1, HDGFL3, HECW2, HINT1, HK1, HMGB3, HMGCR, HMGCS1, HNRNPA0, HNRNPD, HPRT1, HS2ST1, HSPA12A, HSPA9, IARS1, ICMT, IDH3A, IDH3B, IDI1, IDS, IFTAP, ILF3, IMMT, IMPA1, IMPACT, INA, INPP4A, ISCA1, ISCU, ITFG1, KCND3, KIF3C, KIF5A, KIFAP3, KRAS, LAPTM4B, LBH, LCMT1, LIMK2, LRPPRC, LRRC49, LRRN3, LSM12, LYRM7, MAGED1, MAN1C1, MAP1B, MAPK1, MDH1, MDH2, MED7, MICOS10, MKKS, MKRN1, MLLT11, MMD, MOAP1, MOB4, MPPED2, MRPL1, MRPL15, MRPL32, MSANTD3, MTCH2, MTMR4, MTX2, MYCBP2, MYH10, MYL6B, NAP1L3, NBEA, NDFIP1, NDN, NDRG3, NDRG4, NDUFA2, NDUFA6, NDUFA9, NDUFB2, NDUFB6, NDUFB8, NDUFB9, NDUFS1, NDUFV2, NECAP1, NEDD8, NEFL, NEFM, NETO2, NHP2, NIPAL3, NIT2, NLK, NME1, NME5, NNT, NOLC1, NPTN, NREP, NRIP3, NRN1, NSF, NTPCR, NTRK2, NUP50, OAT, OAZ2, OCIAD1, OCRL, OPA1, OPN3, OPTN, OSBP, OSBPL10, OXCT1, PAFAH1B1, PAIP1, PAK3, PAM, PBLD, PBX1, PCDH10, PCDH8, PCLO, PCMT1, PDXK, PEG10, PEG3, PEX7, PFDN4, PFKM, PFKP, PFN2, PGAP4, PGK1, PGM2L1, PI4KA, PID1, PIK3R3, PIN1, PINK1, PITPNA, PITPNB, PJA1, PKNOX2, PLAAT1, PLCB1, PLD3, PLEKHA5, PLPPR4, PNMA2, PNMA8A, POLR2K, POLR3C, POP4, PPIA, PPIP5K2, PPME1, PPP1R2, PPP1R7, PPP2CA, PPP2R2B, PPP2R5C, PPP2R5E, PPP3CB, PREPL, PRKACB, PRKAR1A, PRKAR2B, PRPS1, PSMB4, PSMB7, PSMC1, PSMC2, PSMD1, PSMD12, PSMD14, PSMD2, PSMD4, PTDSS1, PTN, PTP4A1, PTPRG, PTPRN2, PTS, PWP1, PYROXD1, R3HDM1, RAB11A, RAB14, RAB18, RAB1A, RAB2A, RAB3GAP1, RABGAP1L, RABL3, RAN, RANBP9, RAP2A, RAPH1, RBFOX2, RBM3, RC3H2, RCAN2, RCN2, REEP5, RETREG2, RETREG3, RFK, RGS4, RMP64, RNF10, RNF14, RNMT, RTCA, RTN1, RTN3, RUNDC3B, SAE1, SAMD12, SAMM50, SAP18, SCAMP1, SCG2, SCG5, SCN3A, SCRN1, SDC2, SEH1L, SEPTIN6, SEPTIN7, SERINC3, SFXN1, SH3GLB2, SHANK2, SHOC2, SIPA1L1, SKIC3, SKIC8, SLC1A1, SLC25A3, SLC25A32, SLC25A36, SLC25A4, SLC25A6, SLC30A9, SLC35F1, SLC39A9, SLC9A6, SMIM14, SMS, SMYD2, SNAP25, SNAPC5, SNCA, SNRK, SNRNP25, SPIN1, SRD5A1, SRP19, SRPK2, SRPRB, SRSF3, SSR3, ST3GAL5, ST6GALNAC5, STMN2, STRN, STS, STXBP1, SUB1, SUCLA2, SV2A, SYNCRIP, SYNGR1, SYNGR3, SYNJ1, SYT1, TAGLN3, TBC1D9, TBCE, TCAF1, TCEAL2, TERF2IP, THY1, TIMM10, TIMM17A, TIMM8B, TIPRL, TMCO1, TMEM14A, TMEM14B, TMEM185B, TMEM35A, TMEM97, TMX4, TOMM20, TOMM22, TOMM70, TOR1A, TOX4, TPBG, TPD52, TPGS2, TPI1, TPM3, TRAPPC2L, TRIM36, TRIM37, TSLIG1, TSN, TSPAN13, TSPYL1, TSPYL5, TTC19, TUB, TUBA1B, TUBA1C, TUBA4A, TUBB, TUBB2A, TUBB3, TUBB4B, TXNDC9, TXNL1, UBE2B, UBE2N, UBE2V2, UCHL1, UCHL5, UHMK1, UMPS, UQCR10, UQCRB, UQCRC2, USP14, USP33, UTP11, VAMP4, VAPB, VCAM1, VDAC3, VSNL1, VWA5A, WDR47, WNK3, XIAP, YPEL5, YWHAB, YWHAH, YWHAZ, ZMYM4, ZNF365, ZWINT

Column: 41598_2020_76891_MOESM1_ESM.xlsx-Enrichment_down-reg_genes-Unnamed_2
Caption: patients compared with control subjects30. From the list of differentially expressed genes (data Supplement **1**)  Supplementary Information
Genes (45): ACLY, ARF3, ARFGEF1, ASAH1, ATP5F1A, ATP6V1A, BECN1, CAMK2B, CDC42, CERT1, CNTNAP1, COX7A2L, CYFIP2, DGKB, DNM3, EIF2S3, GABRB1, GALNT11, GNG3, GPI, GSK3B, GUCY1B1, HSPA9, IDI1, INPP4A, MAPK1, MAPK10, NDUFA9, NDUFB9, NSF, PPP2CA, PPP3CB, PRKAR1A, PRKAR2B, PRKCB, PSMB7, PSMD12, RAB2A, RET, SEC61A2, SNAP25, SUCLA2, TUBA1C, VAV3, YWHAB

Column: 41598_2020_76891_MOESM1_ESM.xlsx-Enrichment_down-reg_genes-Unnamed_3
Caption: patients compared with control subjects30. From the list of differentially expressed genes (data Supplement **1**)  Supplementary Information
Genes (65): ACTR2, ARHGEF9, ARRB1, ASAH1, ATP6V1G1, CDC42, CERK, CLTC, CNR1, CNTNAP1, DGKB, EIF1AX, GABRB1, GALNT11, GNB1, GNG3, GPI, GRM5, GSK3B, GUCY1B1, HMGCS1, IDI1, INPP4A, KLC2, MAPK1, MAPK10, MAPK8, NDUFB8, NDUFB9, NEFL, NNT, NSF, NTRK2, OAT, PDE4D, PI4KA, PIK3R3, PPP2CA, PPP3CB, PRKAR1A, PRKAR2B, PRKCB, PRPS1, PSMB7, PSMD12, PSMD14, RAB1A, RAB3A, SEH1L, SLC25A4, SLC9A6, SNAP25, SRP19, STXBP1, SUCLA2, SYNJ1, TIMM8B, TPI1, TPM3, TUBA1B, TUBA1C, UCHL1, VAV3, YWHAB, YWHAZ

Column: 41598_2020_76891_MOESM1_ESM.xlsx-Enrichment_down-reg_genes-Unnamed_4
Caption: patients compared with control subjects30. From the list of differentially expressed genes (data Supplement **1**)  Supplementary Information
Genes (72): AP2A2, APC, ARHGEF9, ASAH1, ATP5F1A, ATP6V1G2, ATP8A2, CAMK2G, CCDC6, CCNH, CDK5R1, CERS6, CLTC, DGKB, DNM1, EIF2S1, EIF2S3, EPB41L1, GABRB1, GNB5, GNG3, GOT1, GRM5, GSK3B, GSPT2, HMGCR, IDI1, IMPA1, IQSEC1, ITPR1, KIF5A, LIMK2, MAGED1, MAP1B, MAPK1, MAPK10, MAPK8, MDH1, MDH2, MTX2, NDUFB8, NEFL, NTRK2, OCRL, PDXK, PIK3R3, PLCB1, PPP2CA, PPP2R2C, PPP3CB, PRKACB, PRKAR1A, PRKAR2B, PRKCB, PSMB4, PSMD12, PSMD14, RAB3A, RANBP9, SEH1L, SLC25A6, SRP19, STS, SYNJ1, SYT1, TPI1, TUBA1B, TUBB, TUBB2A, UBE2B, UQCRB, YWHAB

Column: 41598_2020_76891_MOESM1_ESM.xlsx-Enrichment_down-reg_genes-Unnamed_5
Caption: patients compared with control subjects30. From the list of differentially expressed genes (data Supplement **1**)  Supplementary Information
Genes (77): AKAP6, ALAS1, AMPH, ANK2, AP2A2, APC, ARF4, ARPC5L, ARRB1, ASAH1, ATP5F1A, ATP6V1B2, ATP8A2, CAMK2G, CCNH, CDC42, CDK5R1, CERK, CERS6, CLTC, CSNK1D, DHDDS, DNM1, EIF2S1, EIF4E, GLRB, GNB1, GOT1, GRIA3, GSTO1, IDH3B, ITPR1, KRAS, L1CAM, MAGED1, MAPK1, MAPK10, MAPK8, MDH1, NDUFA6, NDUFB6, NME1, NNT, PGK1, PI4K2A, PIK3R3, PIN1, PITPNA, PITPNB, PJA2, PLCB1, PPP2CA, PPP2R2B, PPP2R5C, PPP2R5E, PPP3CB, PRKACB, PRKAR1A, PRKAR2B, PRKCB, PSMB4, PSMD14, PSMD4, RAB11A, RAB3A, RAP1GAP, RGS4, SDC2, STXBP1, SYNJ1, TIMM10, TPM3, TUBB, TUBB2A, TUBB3, UQCRB, YWHAB

Column: 41598_2020_76891_MOESM1_ESM.xlsx-Enrichment_down-reg_genes-Unnamed_6
Caption: patients compared with control subjects30. From the list of differentially expressed genes (data Supplement **1**)  Supplementary Information
Genes (71): ACLY, ACTR2, AKAP12, AP2A2, ATP1A1, ATP2A2, ATP6V0E2, ATP6V1B2, ATP6V1H, CCNH, CERK, CLTC, CNTNAP1, CSNK1D, DCTN3, DLD, EIF2S1, EIF4E, EIF4G3, ENO2, GBE1, GNB1, GNB5, GSPT2, ITPR1, KRAS, L1CAM, LIMK2, MAPK1, MAPK10, MCF2, MDH2, NCALD, NDUFB6, OAZ2, OCRL, PAFAH1B1, PDE4D, PI4KA, PIK3R3, PITPNA, PITPNB, PJA1, PPP2CA, PPP2R2B, PPP2R2C, PPP2R5C, PRKACB, PRKAR1A, PRKAR2B, PRKCB, PSMB7, PSMD14, PSMD4, RB1CC1, RNMT, SEC61A2, SH3GL2, SLC18A2, SLC1A1, STX18, STXBP1, TBCE, TIMM10, TUBB3, TUBB4B, UQCRB, YWHAB, YWHAH, YWHAZ, ZWINT

Column: 41598_2020_76891_MOESM1_ESM.xlsx-Enrichment_down-reg_genes-Unnamed_7
Caption: patients compared with control subjects30. From the list of differentially expressed genes (data Supplement **1**)  Supplementary Information
Genes (76): AP2A2, ARRB1, ASS1, ATP1B1, ATP2A2, ATP2B2, ATP5F1A, ATP6V0E2, ATP6V1B2, ATP6V1E1, ATP6V1H, CAMK2G, CCNH, CLTC, CRMP1, CSNK1D, CTNNA2, DCTN3, DDX42, DNM1, EIF4G3, ENO2, GAPDH, GBE1, GLS, GNB5, GNG3, GRIA3, HTR2A, IDH3A, IDH3B, INPP4A, ITPR1, KIF3C, MAGED1, MAPK1, MAPK8, MCF2, NDUFB6, NEDD8, NME1, OCRL, PDE4D, PFDN4, PGK1, PIK3R3, PITPNB, PPP2CA, PRKACB, PRKAR2B, PRKCB, PSMB4, PSMB7, PSMD14, PSMD2, PSMD4, PTN, RAN, RAP1GAP, RCAN2, SEC61A2, SH3GL2, SLC18A2, SLC1A1, SLC1A2, TBCC, TOMM20, TUBB, TUBB4B, UBE2B, UQCRB, UQCRC2, VAPB, XIAP, YWHAB, YWHAH

Column: 41598_2020_76891_MOESM1_ESM.xlsx-Enrichment_down-reg_genes-Unnamed_8
Caption: patients compared with control subjects30. From the list of differentially expressed genes (data Supplement **1**)  Supplementary Information
Genes (64): ACVR1B, ADH5, AP2A2, ARPC5L, ATP1A1, ATP2A2, ATP2B2, ATP6V0D1, ATP6V1B2, ATP6V1E1, ATP6V1H, CDC42, CERT1, CLTC, DCTN3, DLD, DNM1, DNM1L, DNM3, DYNLL2, ENO2, GLS, GNB1, GNB5, GRIA3, HK1, HMGCR, IMPA1, ITPR1, KIFAP3, KRAS, MAPK1, MAPK10, NDUFA5, NDUFB2, OCRL, OSBP, PAIP1, PFDN4, PFKM, PIK3R3, PIP5K1B, PLCB1, PLCH1, PPP2R5C, PPP2R5E, PPP3CB, PRKACB, PRKAR1A, PRKCB, PSMB4, PSMB7, PSMC1, PSMD2, PSMD4, RAB11A, SLC1A2, THY1, TOMM22, TUBA4A, TUBB4B, YWHAB, YWHAH, YWHAZ

Column: 41598_2020_76891_MOESM1_ESM.xlsx-Enrichment_down-reg_genes-Unnamed_9
Caption: patients compared with control subjects30. From the list of differentially expressed genes (data Supplement **1**)  Supplementary Information
Genes (56): AP2A2, ARRB1, ATP1A1, ATP1B1, ATP2B2, ATP5F1A, ATP5F1B, ATP5MC3, ATP6V0D1, ATP6V1D, ATP6V1E1, ATP6V1H, B4GALT6, CDC27, CDC42, DNM1, DNM3, GYG1, HK1, HMGCR, HS2ST1, IDH3A, ITPR1, KRAS, MAPK1, MAPK10, MAPK8, MDH2, MTMR4, NDUFB2, NLK, OSBP, PFKP, PIK3R3, PIP5K1B, PLCB1, PLCH1, PPP2CA, PPP2R2B, PPP2R5E, PRKACB, PRKAR2B, PSMB4, PSMB7, PSMC1, PSMC2, PSMD2, PSMD4, RAN, RBM3, SEC61A2, SLC25A12, SYNJ1, TUBA4A, TUBB4B, UQCR10
